Source: Rummagene, which extracts columns of genes from supplementary tables. Genes are given as human symbols even where the study used another organism, and not in the table's order.

Genes (1782): AARS1 AATF ABCD3 ABCE1 ABCF1 ABCF2 ABHD14B ACACA ACAD9 ACAT1 ACIN1 ACLY ACO1 ACO2 ACOT7 ACOT9 ACSL3 ACTL6A ACTN4 ACTR1A ACTR1B ACTR2 ACTR3 ADAMTS4 ADAMTSL3 ADAR ADARB1 ADD1 ADD3 ADSL ADSS2 AFDN AFG2A AFG2B AGK AGO1 AGO2 AGPS AGRN AHCTF1 AHCY AHDC1 AHNAK AHR AIMP1 AIMP2 AK1 AKAP12 AKAP8L AKAP9 AKT1 ALDH18A1 ALDH1A1 ALDH7A1 ALDH9A1 ALDOA ALG5 ALYREF ANGEL2 ANGPT2 ANKHD1 ANP32E ANXA1 AP1B1 AP1G1 AP1M1 AP2A1 AP2A2 AP2B1 AP2M1 AP2S1 AP3B1 AP3D1 AP3M1 AP3S1 APEX1 APLP2 APOBEC3B APOBEC3C APOBEC3F APRT APTX AQR ARAP3 ARCN1 ARF4 ARF5 ARF6 ARG1 ARGLU1 ARHGAP17 ARHGAP18 ARHGEF1 ARHGEF15 ARHGEF2 ARID2 ARL1 ARL2 ARMCX1 ARMCX2 ARPC1B ARPC2 ARPC3 ARPC4 ARRB1 ARVCF ASCC3 ASF1A ASH1L ASNS ASPH ATAD2 ATAD2B ATAD3A ATAD5 ATG4B ATIC ATL3 ATP2A2 ATP5F1A ATP5F1B ATP5F1C ATP5MF ATP5MG ATP5PB ATP5PO ATP6V1A ATP6V1G1 ATP6V1H ATRX ATXN2 ATXN2L AURKB AZGP1 BACC1 BANF1 BAP1 BAZ1A BAZ1B BAZ2A BBX BCAS2 BCCIP BCLAF1 BGN BLM BLMH BLVRA BMS1 BMX BOP1 BRCC3 BRD1 BRD7 BRD9 BRIX1 BTF3 BUB3 BUD23 BUD31 BZW1 C11orf98 C18orf21 C19orf53 C1QBP C1QTNF3 C1orf35 CAD CALCRL CALML5 CAMK2D CAMK2G CAND1 CANX CAP1 CAPN1 CAPN2 CAPNS1 CAPRIN1 CAPZA1 CAPZA2 CAPZB CASP14 CAT CAV1 CAVIN1 CAVIN2 CBX1 CBX3 CBX5 CBX6 CCDC12 CCDC137 CCDC47 CCDC59 CCDC71 CCDC71L CCDC86 CCN1 CCT2 CCT3 CCT4 CCT5 CCT6A CCT7 CCT8 CDC27 CDC40 CDC42BPA CDC42BPB CDC5L CDCA7 CDCA8 CDH13 CDIPT CDK1 CDK13 CDK5RAP2 CDSN CEBPZ CENPB CENPC CENPF CEP68 CETP CFL1 CHAMP1 CHD1 CHD1L CHD2 CHD3 CHD4 CHD7 CHLSN CHTOP CKB CLASP1 CLIC1 CLK1 CLK3 CLK4 CLTC CMAS CMPK1 CMSS1 CNDP2 CNN3 CNOT1 CNOT12 CNP COIL COL12A1 COL15A1 COL18A1 COL4A1 COL4A2 COL6A1 COL6A2 COMT COPA COPB1 COPB2 COPE COPG1 COPG2 COPZ1 CORO1B CORO1C CORO7 COTL1 COX7A2 COXFA4 CP CPA4 CPNE1 CPQ CPSF2 CPSF3 CPT1A CRNKL1 CRTAP CRYAB CRYZ CS CSDE1 CSE1L CSNK2A2 CSTA CTBP2 CTCF CTNNA1 CTNNB1 CTNND1 CTPS1 CTR9 CTSB CTSC CTSD CTSL CTSV CTTN CUL1 CWC15 CWC22 CXCR4 CYB5R3 CYBC1 CYFIP1 CYRIA DAB2IP DAP3 DAPK3 DARS1 DBN1 DBNL DCAF11 DCAF13 DCAF7 DCD DCTN1 DCTN5 DDB1 DDOST DDX1 DDX10 DDX17 DDX18 DDX20 DDX21 DDX23 DDX24 DDX27 DDX31 DDX39A DDX3X DDX3Y DDX47 DDX49 DDX5 DDX50 DDX51 DDX52 DDX54 DDX55 DDX56 DDX6 DDX60 DDX60L DENND3 DFFB DGKA DGKZ DHCR7 DHFR DHX15 DHX16 DHX29 DHX30 DHX32 DHX36 DHX37 DHX38 DHX57 DHX8 DHX9 DIAPH1 DIAPH2 DICER1 DIMT1 DIS3 DKC1 DLD DNAAF5 DNAJA1 DNAJA2 DNAJB4 DNAJC13 DNAJC16 DNAJC21 DNAJC9 DNM1L DNM2 DNTTIP2 DOCK6 DOCK9 DPM1 DPY30 DPYSL2 DPYSL3 DRG1 DSC1 DSC3 DSG1 DSP DSTN DUSP11 DYNC1H1 DYNC1I2 DYNC1LI1 DYNLT1 DYSF EBNA1BP2 ECHDC1 ECM1 ECPAS EED EEF1B2 EEF1D EEF1E1 EEF1G EEF2 EEFSEC EFEMP1 EFTUD2 EHD1 EHD2 EHD4 EIF2AK2 EIF2B1 EIF2B3 EIF2B4 EIF2B5 EIF2S1 EIF3A EIF3B EIF3D EIF3E EIF3F EIF3I EIF3L EIF3M EIF4A1 EIF4A3 EIF4G1 EIF4G2 EIF5A EIF5B EIF6 EIPR1 ELAVL1 ELP1 EMC1 EMD EMILIN1 ENO1 ENO3 EPB41L5 EPRS1 ERAL1 ERAP1 ERAP2 ERBIN ERCC3 ERH ERI1 ERLIN1 ERLIN2 ESD ESM1 ESS2 ESYT1 ESYT2 ETF1 ETFA EWSR1 EXOC1 EXOC2 EXOC3 EXOC4 EXOC5 EXOC6 EXOSC1 EXOSC10 EXOSC2 EXOSC3 EXOSC4 EXOSC6 EXOSC7 EXOSC8 EXOSC9 EZH2 F13A1 F8 FABP4 FABP5 FADS2 FAF2 FAM111A FAM111B FAM120A FAR1 FARP1 FARP2 FARS2 FARSA FARSB FASN FASTKD5 FAU FBF1 FBL FBLL1 FBN1 FBXL6 FCF1 FDPS FEN1 FERMT2 FERMT3 FGD5 FGF2 FHOD1 FLII FLNA FLNB FLNC FLOT1 FLOT2 FLT1 FMNL2 FMNL3 FMR1 FN1 FNDC3B FRG1 FSCN1 FTSJ3 FUBP3 FUS FXR1 FXR2 FYTTD1 G3BP1 G3BP2 G6PD GADD45GIP1 GALE GALK1 GANAB GAPDH GAR1 GART GATAD2A GATAD2B GBE1 GBF1 GCLM GCN1 GDI2 GEMIN4 GFM1 GFPT1 GGCT GGH GIGYF2 GIMAP1 GIMAP4 GIMAP5 GIMAP8 GLYR1 GM2A GMDS GMFG GMPS GNAI2 GNB1 GNL1 GNL2 GNL3 GNL3L GPATCH4 GPI GPN3 GPX1 GPX4 GRHPR GRM1 GRSF1 GRWD1 GSDMD GSTK1 GSTP1 GTF2E2 GTF2H4 GTF3A GTF3C1 GTF3C2 GTF3C3 GTF3C4 GTF3C5 GTPBP1 GTPBP10 GTPBP4 GYS1 GZF1 H1-0 H1-1 H1-10 H1-2 H1-5 H3-3A H3-7 H4C1 HACD3 HACL2 HADHA HADHB HAL HASPIN HBS1L HDAC1 HDAC2 HDAC6 HDLBP HEATR1 HEATR3 HEATR5A HELZ2 HHIP HK1 HLTF HMCN1 HMG20A HMGA1 HMGN4 HNRNPA0 HNRNPA1 HNRNPA2B1 HNRNPA3 HNRNPAB HNRNPD HNRNPDL HNRNPF HNRNPH1 HNRNPH2 HNRNPK HNRNPL HNRNPLL HNRNPM HNRNPR HNRNPU HNRNPUL1 HNRNPUL2 HP1BP3 HPF1 HSBP1 HSD17B10 HSD17B11 HSD17B12 HSD17B2 HSD17B4 HSDL2 HSP90AA1 HSP90AB1 HSP90B1 HSPA4 HSPA5 HSPA8 HSPA9 HSPB1 HSPD1 HSPG2 HSPH1 HTRA1 HUWE1 HYOU1 IARS1 IARS2 IDE IDH1 IDH2 IDH3B IDH3G IFI16 IFIT5 IFRD2 IGF2BP2 IGF2BP3 IGHMBP2 ILF2 ILF3 ILK IMMT IMP3 IMPA1 IMPA2 IMPDH2 INCENP INF2 INO80B INO80D INPP1 INPP5K INTS4 INTS9 IPO11 IPO4 IPO5 IPO7 IPO8 IPO9 IQGAP1 IQGAP3 ISG20L2 ISOC1 ISY1 ITGAV ITM2B ITPA ITPR2 IVL IVNS1ABP JAK1 JUP KANK3 KARS1 KAT6A KAT7 KCMF1 KCTD12 KDELR2 KDM5A KHDRBS1 KHSRP KIAA0825 KIAA1217 KIF1C KIF3A KIF3C KIF5B KLC1 KLK10 KMT2A KMT5A KNOP1 KPNA1 KPNA2 KPNA3 KPNA4 KPNB1 KPRP KRI1 KRR1 KTN1 LAMA4 LAMA5 LAMB1 LAMB2 LAMC1 LARP1 LARP1B LARP7 LARS1 LAS1L LASP1 LBR LDHA LDHB LENG8 LEO1 LGALS1 LGALS7 LGALS9 LIG1 LIG3 LLPH LMNA LMNB1 LONP1 LOXL2 LRPPRC LRRC1 LRRC40 LRRC59 LSG1 LSM12 LSM4 LTN1 LYAR LYPLA1 LYPLA2 MACF1 MACROH2A1 MAGED2 MAGT1 MAK16 MAOA MAP1B MAP1S MAP2K1 MAP2K2 MAP2K3 MAP3K20 MAP4 MAP4K4 MAP7D1 MAPK3 MAPRE1 MAPRE2 MARK3 MAST4 MATR3 MBD1 MBD2 MCCC1 MCM2 MCM3 MCM4 MCM5 MCM6 MCM7 MCU MDC1 MDH1 MDH2 MEAF6 MED19 MEPCE METAP2 METTL13 MFN2 MICOS13 MKI67 MMRN1 MMRN2 MMS19 MOV10 MPHOSPH10 MPHOSPH6 MPRIP MRI1 MRPL1 MRPL13 MRPL14 MRPL15 MRPL16 MRPL17 MRPL18 MRPL19 MRPL2 MRPL20 MRPL21 MRPL22 MRPL23 MRPL24 MRPL27 MRPL28 MRPL3 MRPL30 MRPL32 MRPL34 MRPL35 MRPL37 MRPL38 MRPL39 MRPL4 MRPL41 MRPL42 MRPL43 MRPL44 MRPL45 MRPL47 MRPL49 MRPL50 MRPL51 MRPL52 MRPL57 MRPL58 MRPL9 MRPS10 MRPS11 MRPS14 MRPS15 MRPS16 MRPS17 MRPS18A MRPS18B MRPS2 MRPS21 MRPS22 MRPS23 MRPS24 MRPS25 MRPS26 MRPS27 MRPS28 MRPS30 MRPS31 MRPS33 MRPS34 MRPS35 MRPS5 MRPS6 MRPS7 MRPS9 MRTO4 MSH2 MSH3 MSH6 MSN MT-CO2 MT-CO3 MTA1 MTA2 MTA3 MTCH2 MTCL2 MTF2 MTHFD1 MTMR10 MTOR MTPAP MTREX MVP MYBBP1A MYCBP2 MYH10 MYH14 MYH9 MYL6 MYO18A MYO1B MYO1C MYO1D MYO1E MYO5A MYO6 MYO9B MYOF NAA10 NAA15 NAA40 NACA NAMPT NAP1L1 NARS1 NAT10 NCAPD2 NCAPG NCAPG2 NCBP1 NCCRP1 NCKAP1 NDUFA10 NDUFA11 NDUFA13 NDUFA9 NDUFS1 NDUFS2 NDUFS7 NDUFS8 NEMF NES NFIC NGDN NHLRC2 NHP2 NID1 NID2 NIFK NIP7 NKAP NKRF NKTR NMNAT1 NMT2 NOB1 NOC2L NOC3L NOC4L NOL10 NOL11 NOL12 NOL6 NOL7 NOL9 NOLC1 NOM1 NONO NOP10 NOP14 NOP16 NOP2 NOP53 NOP56 NOP58 NPEPPS NPM1 NQO1 NRBP1 NSA2 NSD1 NSD2 NSF NSUN2 NSUN4 NT5E NTN4 NUB1 NUBP2 NUCLEOLIN NUDT2 NUDT4 NUMA1 NUMB NUP107 NUP133 NUP155 NUP160 NUP188 NUP205 NUP85 NUP93 NUSAP1 NUTF2 NVL NXF1 NXN OLA1 ORC1 OSBPL3 OTUB1 OTUD4 OXCT1 OXSR1 P4HA1 P4HB PA2G4 PABPC1 PABPC4 PAICS PAK1IP1 PAK2 PALD1 PALM2AKAP2 PAPSS2 PARP1 PARP2 PARP4 PARVB PATZ1 PBRM1 PC PCBP1 PCBP2 PCCA PCID2 PCNA PCNT PDCD11 PDCD6 PDCD6IP PDE2A PDHA1 PDHB PDIA3 PDIA6 PDLIM1 PDLIM5 PDS5B PELO PELP1 PES1 PEX1 PFAS PFKL PFKM PFKP PFN1 PGAM5 PGD PGK1 PGM2L1 PGM3 PHB1 PHB2 PHF10 PHF11 PHF14 PHF2 PHF6 PHGDH PHIP PICALM PIGK PINX1 PKM PKN1 PKP1 PLCG1 PLCG2 PLEC PLOD1 PLOD3 PLRG1 PMPCB PNN PNO1 PNP PNPLA6 POF1B POGZ POLA1 POLR1C POLR2A POLR2B POLR2H POLR3A PON2 POP1 POP4 POP7 PPA1 PPAN PPFIBP1 PPIA PPIL1 PPM1F PPP1CA PPP1CB PPP1CC PPP1R12A PPP1R16B PPP1R7 PPP2R1A PPP2R2A PPP2R2D PPT1 PRCP PRDM15 PRDM2 PRDX1 PRDX2 PRDX3 PRDX5 PRDX6 PREP PRKAR1A PRKAR2A PRKCH PRKCI PRKDC PRKRA PRMT1 PRMT5 PRP4K PRPF19 PRPF3 PRPF31 PRPF4 PRPF6 PRPF8 PRPS1 PRPS2 PRPSAP2 PRRC2A PRRC2C PRSS23 PRXL2A PSMA2 PSMA4 PSMA5 PSMA6 PSMB2 PSMB3 PSMB4 PSMB5 PSMB6 PSMC1 PSMC2 PSMC3 PSMC4 PSMC5 PSMC6 PSMD11 PSMD12 PSMD13 PSMD14 PSMD2 PSMD3 PSMD4 PSMD5 PSMD6 PSMD7 PTBP1 PTCD1 PTCD3 PTDSS1 PTGES3 PTK2 PTPRE PTRH1 PTX3 PUM3 PURA PUSL1 PWP1 PWWP2A PXDN PXN PYGB PYGL QKI RAB14 RAB18 RAB1A RAB29 RAB32 RAB3GAP2 RAB5C RAB7A RACGAP1 RACK1 RAD23B RAD50 RAF1 RAI1 RAI14 RALGAPB RALY RAN RANBP2 RANBP6 RAPGEF1 RARS1 RARS2 RASAL3 RASIP1 RB1 RBBP4 RBBP6 RBBP7 RBM14 RBM15 RBM19 RBM22 RBM25 RBM28 RBM3 RBM34 RBM39 RBM42 RBMS2 RBMX2 RBPMS RCC1 RCC1L RCC2 RCN2 RECQL RELN REPIN1 RER1 REV3L REXO4 RFC1 RFC2 RFC5 RFTN1 RHEB RHOC RIOK2 RIOX1 RIT1 RMP64 RNF213 RNH1 RNPS1 RO60 RP9 RPF1 RPF2 RPL10 RPL10A RPL11 RPL12 RPL13 RPL13A RPL14 RPL15 RPL17 RPL18 RPL18A RPL19 RPL21 RPL22 RPL22L1 RPL23 RPL23A RPL24 RPL26 RPL26L1 RPL27 RPL27A RPL28 RPL29 RPL3 RPL30 RPL31 RPL32 RPL34 RPL35 RPL35A RPL36 RPL36A RPL36AL RPL37A RPL38 RPL4 RPL5 RPL6 RPL7 RPL7A RPL7L1 RPL8 RPL9 RPLP2 RPN1 RPN2 RPP30 RPS10 RPS11 RPS12 RPS13 RPS14 RPS15 RPS15A RPS16 RPS17 RPS18 RPS19 RPS19BP1 RPS2 RPS20 RPS23 RPS24 RPS25 RPS27 RPS27L RPS28 RPS29 RPS3 RPS3A RPS4X RPS4Y1 RPS5 RPS6 RPS6KA4 RPS7 RPS8 RPS9 RPSA RRAS2 RRBP1 RRM1 RRP1 RRP12 RRP15 RRP1B RRP7A RRP8 RRP9 RRS1 RSBN1 RSF1 RSL1D1 RSL24D1 RSU1 RTCA RTCB RTN4 RTRAF RUVBL1 RUVBL2 S100A10 S100A9 SAMHD1 SAP18 SAR1A SART3 SBDS SBSN SCRIB SCYL2 SDAD1 SDCBP SEC11A SEC16A SEC23A SEC23IP SEC24C SEC31A SEC61A1 SEC61B SEMA3A SENP3 SERBP1 SERPINB12 SERPINB9 SERPINE1 SERPINH1 SF1 SF3B1 SF3B2 SF3B3 SF3B5 SF3B6 SFN SFPQ SFXN1 SFXN3 SHMT2 SIN3A SKIC2 SKIC3 SKIC8 SKP1 SLC16A3 SLC25A1 SLC25A10 SLC25A11 SLC25A13 SLC25A24 SLC25A29 SLC25A3 SLC25A5 SLFN5 SLK SMARCA1 SMARCA2 SMARCA4 SMARCA5 SMARCAL1 SMARCB1 SMARCC1 SMARCC2 SMARCD1 SMARCD2 SMARCE1 SMC1A SMC2 SMC3 SMC4 SMCHD1 SMN1 SMS SND1 SNRNP200 SNRNP40 SNRNP70 SNRPA SNRPA1 SNRPB2 SNRPD1 SNRPD2 SNRPD3 SNRPE SNRPF SNTB2 SNU13 SNW1 SON SORBS2 SP100 SP110 SP140L SPATS2 SPATS2L SPOUT1 SPTAN1 SPTBN1 SPTLC1 SPTLC2 SQOR SQSTM1 SRBD1 SRCAP SREK1IP1 SRM SRP14 SRP68 SRP72 SRP9 SRPK1 SRPK2 SRPRB SRPX SRRM1 SRRM2 SRSF10 SRSF3 SRSF5 SRSF9 SSB SSR4 SSRP1 STAT1 STAT3 STAU1 STAU2 STING1 STK10 STOM STOML2 STRAP STRBP STT3A STT3B STXBP1 STXBP3 SUCLA2 SUCLG1 SUCLG2 SUGP2 SULF2 SULT1C4 SUN2 SUPT16H SURF4 SURF6 SUZ12 SYNCRIP SYNE1 SYNE2 SYNM SYT7 SYTL4 TAF2 TAGLN2 TAOK2 TAP1 TARBP2 TARDBP TBC1D9B TBL2 TBL3 TCAF2 TCF25 TCOF1 TCP1 TECPR1 TECR TEFM TELO2 TENT4B TEP1 TEX10 TFG TFRC TGFBR2 TGM1 TGM2 TGM3 TGS1 THADA THAP11 THBS1 THOC2 TIMM44 TIMM50 TIMP3 TINAGL1 TJP1 TJP2 TKT TLN1 TM9SF3 TMA16 TMED9 TMEM11 TMEM165 TMEM263 TMEM33 TMEM43 TNFAIP2 TNNT3 TNPO1 TNPO3 TNRC18 TOE1 TOMM22 TOMM40 TOP1 TOP2A TOP2B TOR1AIP1 TOR4A TP53RK TPI1 TPM3 TPP1 TPR TRA2B TRIM25 TRIM26 TRIM28 TRIM47 TRIP12 TRIP13 TRMT10C TRPM4 TSFM TSLIG3A TSPYL2 TSR1 TTC27 TTF1 TTLL12 TTN TUBA4A TUBB TUBB2A TUBB3 TUBB4B TUBB6 TUBGCP2 TUBGCP3 TUFM TUT7 TWF2 TWNK TXN TXNDC5 TXNDC9 TXNL1 UACA UBA1 UBA2 UBAP2L UBE3A UBE3C UBR1 UBR4 UBTF UFL1 UGDH UGGT1 UMPS UNC45A UPF1 UQCR10 UQCRC1 UQCRC2 UQCRQ URB1 USP10 USP36 USP40 USP5 USP7 UTP11 UTP14A UTP15 UTP18 UTP20 UTP23 UTP3 UTP4 UTP6 UTRN VARS1 VCL VCP VDAC1 VDAC2 VDAC3 VEZF1 VIM VIRMA VPS13A VPS13C VPS35 VPS51 VRK1 VRK2 VWA1 VWF WARS1 WASHC4 WASHC5 WDR1 WDR12 WDR18 WDR26 WDR3 WDR36 WDR37 WDR43 WDR46 WDR6 WDR74 WDR75 WDR82 XAB2 XPC XPNPEP1 XPO1 XPO7 XPOT XRCC5 XRCC6 XRN1 XRN2 YARS1 YBX1 YBX3 YTHDC1 YTHDC2 YTHDF2 YWHAB YWHAE YWHAG YWHAH YWHAQ YWHAZ ZBED6 ZBTB11 ZC3H18 ZC3H3 ZC3HAV1 ZCCHC17 ZCCHC4 ZCCHC7 ZFP62 ZFP82 ZFP90 ZFP91 ZFR ZMYM4 ZMYND11 ZNF101 ZNF133 ZNF160 ZNF184 ZNF189 ZNF207 ZNF22 ZNF234 ZNF267 ZNF274 ZNF280C ZNF316 ZNF317 ZNF326 ZNF331 ZNF337 ZNF346 ZNF354A ZNF354B ZNF445 ZNF460 ZNF512 ZNF512B ZNF517 ZNF555 ZNF557 ZNF561 ZNF574 ZNF595 ZNF615 ZNF616 ZNF624 ZNF668 ZNF672 ZNF678 ZNF689 ZNF70 ZNF768 ZNF770 ZNF771 ZNF776 ZNF780A ZNF791 ZNF792 ZNF800 ZNF808 ZNF836 ZNF841 ZNF845 ZNF92 ZNF93 ZYX
Column: 41467_2024_51918_MOESM4_ESM.xlsx-Imputed-WCL1-Unnamed_2

Genes (728): ABCD3 ACLY ACO1 ACOT7 ACSL3 ACTN4 ACTR1A ACTR1B ACTR2 ACTR3 ADAMTS4 ADAMTSL3 ADD1 ADD3 ADSL ADSS2 AFDN AFG2A AFG2B AGPS AGRN AHCY AHR AIMP1 AK1 AKAP12 AKAP9 AKT1 ALDH18A1 ALDH1A1 ALDH7A1 ALDH9A1 ALDOA ALG5 ANGPT2 ANKHD1 ANXA1 AP1B1 AP1G1 AP1M1 AP2A1 AP2A2 AP2B1 AP2M1 AP2S1 AP3B1 AP3D1 AP3M1 AP3S1 APRT ARAP3 ARCN1 ARF4 ARF5 ARG1 ARHGAP17 ARHGAP18 ARHGEF1 ARHGEF15 ARHGEF2 ARID2 ARL1 ARL2 ARMCX1 ARMCX2 ARPC1B ARPC2 ARPC3 ARPC4 ARRB1 ARVCF ASNS ASPH ATAD3A ATAD5 ATG4B ATIC ATL3 ATP2A2 ATP5F1A ATP6V1A ATP6V1G1 ATP6V1H ATXN2L AZGP1 BAP1 BAZ1B BGN BLMH BLVRA BMX BZW1 C1QBP C1QTNF3 CAD CALCRL CALML5 CAMK2D CAMK2G CANX CAP1 CAPN1 CAPN2 CAPNS1 CAPZA1 CAPZA2 CAPZB CAT CAV1 CAVIN2 CBX5 CCDC47 CCDC71 CCDC71L CCN1 CCT8 CDC42BPA CDC42BPB CDH13 CDIPT CDK5RAP2 CETP CFL1 CKB CLASP1 CLIC1 CLK1 CLK3 CLK4 CLTC CMAS CNDP2 CNN3 CNOT12 CNP COL12A1 COL15A1 COL18A1 COL4A1 COL4A2 COL6A1 COL6A2 COMT COPA COPB1 COPB2 COPE COPG1 COPG2 COPZ1 CORO1B CORO1C CORO7 CP CPA4 CPNE1 CPQ CPT1A CRTAP CRYAB CRYZ CTNNA1 CTNNB1 CTNND1 CTPS1 CTSB CTSC CTSD CTSL CTSV CTTN CUL1 CXCR4 CYB5R3 CYBC1 CYFIP1 CYRIA DAB2IP DBN1 DBNL DCAF11 DCAF7 DCTN1 DCTN5 DDOST DENND3 DGKA DGKZ DHCR7 DHFR DIAPH1 DIAPH2 DNAAF5 DNAJA1 DNAJA2 DNAJB4 DNAJC13 DNAJC16 DNAJC21 DNAJC9 DNM2 DOCK6 DPM1 DPYSL2 DPYSL3 DSC1 DSC3 DSG1 DSP DSTN DYNC1H1 DYNC1I2 DYNC1LI1 DYSF ECHDC1 ECM1 ECPAS EEF1G EEF2 EHD1 EHD2 EHD4 EIF2AK2 EIF4G1 EIF4G2 EMD EMILIN1 ENO1 ENO3 EPB41L5 ERAP1 ERAP2 ERBIN ERH ERLIN1 ERLIN2 ESD ESM1 ESYT1 ESYT2 EXOC1 EXOC2 EXOC3 EXOC4 EXOC5 EXOC6 F13A1 F8 FABP4 FADS2 FAF2 FAM111B FAR1 FARP1 FARP2 FASN FBF1 FBN1 FBXL6 FDPS FERMT2 FERMT3 FGD5 FGF2 FLII FLNA FLNB FLNC FLOT1 FLOT2 FLT1 FMNL2 FMNL3 FN1 FNDC3B FSCN1 FXR1 G3BP1 G6PD GALE GALK1 GANAB GAPDH GART GBE1 GCLM GDI2 GFPT1 GGH GIGYF2 GIMAP1 GIMAP4 GIMAP8 GLYR1 GM2A GMDS GMFG GMPS GNAI2 GNB1 GPATCH4 GPI GPX1 GPX4 GRHPR GRM1 GSDMD GSTK1 GSTP1 GYS1 HACD3 HACL2 HAL HASPIN HDAC1 HDLBP HHIP HK1 HMCN1 HPF1 HSD17B10 HSD17B11 HSD17B12 HSD17B2 HSD17B4 HSDL2 HSP90B1 HSPA5 HSPG2 HTRA1 HYOU1 IDE IDH1 IFI16 IGF2BP2 ILF2 ILK IMPA1 IMPA2 IMPDH2 INCENP INF2 INPP1 INPP5K IQGAP1 IQGAP3 ISOC1 ITGAV ITM2B ITPR2 JAK1 JUP KANK3 KCMF1 KCTD12 KDELR2 KIAA0825 KIAA1217 KIF1C KIF3A KIF3C KIF5B KLC1 KLK10 KTN1 LAMA4 LAMA5 LAMB1 LAMB2 LAMC1 LARP1 LASP1 LBR LDHA LDHB LENG8 LGALS1 LGALS7 LGALS9 LLPH LOXL2 LRRC1 LRRC40 LRRC59 LTN1 LYPLA1 LYPLA2 MACF1 MAGED2 MAGT1 MAOA MAP1S MAP2K1 MAP2K2 MAP2K3 MAP3K20 MAP4K4 MAP7D1 MAPK3 MARK3 MAST4 MDH1 METAP2 METTL13 MFN2 MMRN1 MMRN2 MPRIP MRI1 MSN MTA3 MTCL2 MTHFD1 MTMR10 MTOR MVP MYH10 MYH14 MYH9 MYL6 MYO18A MYO1B MYO1C MYO1D MYO1E MYO5A MYO6 MYO9B MYOF NAA15 NAA40 NACA NAMPT NAT10 NCAPG2 NCCRP1 NCKAP1 NES NHLRC2 NID1 NID2 NKRF NKTR NMNAT1 NMT2 NQO1 NSF NTN4 NUB1 NUBP2 NUCLEOLIN NUDT2 NUDT4 NUMB NXN OLA1 OSBPL3 OTUB1 OTUD4 OXSR1 P4HA1 P4HB PAK1IP1 PAK2 PALD1 PALM2AKAP2 PAPSS2 PARVB PCBP1 PCNT PDCD6 PDCD6IP PDE2A PDIA3 PDIA6 PDLIM1 PDLIM5 PEX1 PFKL PFKM PFKP PFN1 PGD PGK1 PGM2L1 PGM3 PHF14 PHGDH PHIP PICALM PIGK PKM PKN1 PKP1 PLCG1 PLCG2 PLEC PLOD1 PLOD3 PNN PNP PNPLA6 POF1B PON2 PPFIBP1 PPM1F PPP1CA PPP1CB PPP1CC PPP1R16B PPP2R2A PPT1 PRCP PRDX1 PRDX2 PRDX6 PREP PRKAR1A PRKAR2A PRKCH PRKCI PRMT1 PRPS1 PRPS2 PRRC2A PRRC2C PRSS23 PRXL2A PSMA2 PSMA4 PSMA5 PSMA6 PSMB2 PSMB3 PSMB4 PSMB5 PSMB6 PTDSS1 PTK2 PTPRE PXDN PXN PYGB PYGL QKI RAB14 RAB18 RAB1A RAB29 RAB3GAP2 RAB5C RAB7A RACGAP1 RACK1 RAF1 RALGAPB RAPGEF1 RASAL3 RASIP1 RBBP6 RCC2 RCN2 RELN RER1 RFTN1 RHEB RHOC RIT1 RMP64 RNF213 RPN1 RRAS2 RSU1 RTN4 RUVBL1 S100A10 S100A9 SAMHD1 SAR1A SBSN SCRIB SCYL2 SDCBP SEC11A SEC16A SEC23A SEC23IP SEC24C SEC31A SEC61A1 SEC61B SEMA3A SERBP1 SERPINB12 SERPINB9 SERPINE1 SERPINH1 SFXN1 SFXN3 SKP1 SLC16A3 SLC25A13 SLC25A5 SLK SMARCA4 SMS SNTB2 SNW1 SORBS2 SPTAN1 SPTBN1 SPTLC1 SPTLC2 SRM SRP14 SRP68 SRP72 SRP9 SRPRB SRPX STAT1 STING1 STK10 STOM STRAP STT3A STT3B STXBP1 STXBP3 SUCLG2 SULF2 SULT1C4 SURF4 SYNM SYT7 SYTL4 TAGLN2 TAOK2 TBC1D9B TBL2 TCAF2 TCOF1 TECPR1 TECR TFG TFRC TGFBR2 TGM2 THADA THBS1 TIMP3 TINAGL1 TJP1 TJP2 TKT TLN1 TM9SF3 TMED9 TMEM165 TMEM263 TNFAIP2 TNNT3 TOR4A TPI1 TPM3 TPP1 TRIM25 TRIM26 TRIM47 TRIP12 TRIP13 TRPM4 TTC27 TTLL12 TTN TUBA4A TUBB3 TUBB4B TUBB6 TWF2 TXN TXNDC9 TXNL1 UACA UBA1 UBA2 UBAP2L UBE3A UBE3C UBR1 UFL1 UGDH UNC45A USP10 USP36 USP40 USP5 UTRN VCL VDAC1 VDAC2 VDAC3 VEZF1 VIM VPS13A VPS13C VPS35 VPS51 VRK1 VRK2 VWA1 VWF WARS1 WASHC4 WASHC5 WDR1 XPNPEP1 XRN1 YWHAB YWHAE YWHAG YWHAH YWHAQ YWHAZ ZCCHC7 ZFP91 ZNF346 ZYX
Column: 41467_2024_51918_MOESM4_ESM.xlsx-Curated-WCL1-Unnamed_2; 41467_2024_51918_MOESM15_ESM.xlsx-FIG_2A-B-Unnamed_2; 41467_2024_51918_MOESM15_ESM.xlsx-FIG_2C-E-Unnamed_2

Genes (1309): AAK1 ABCD1 ABCD3 ABCF1 ABCF2 ABCF3 ABHD16A ABI1 ACAD9 ACAT1 ACIN1 ACOT9 ACSL3 ACTR1A ACTR1B ACTR2 ACTR3 ADAR ADGRL4 ADSL AFG2A AFG2B AGFG2 AGK AGPAT3 AGPAT4 AGPS AHCTF1 AHCY AHNAK AIMP1 AIMP2 AK1 AKAP9 AKT1 ALDH18A1 ALDH1A1 ALDH7A1 ALDOA ALG1 ALG11 ALG2 ALG5 ALG6 ALG8 ANGPT2 ANKHD1 ANKRD17 ANO10 ANXA1 AP2A1 AP2A2 AP2B1 AP2M1 AP3B1 AP3D1 AP3M1 AP3S1 APMAP APOBEC3F APOOL APRT ARAP3 ARCN1 ARF4 ARF5 ARF6 ARFGEF1 ARGLU1 ARHGAP17 ARHGAP18 ARHGEF2 ARID2 ARL1 ARL2 ARL6IP5 ARMCX1 ARMCX2 ARPC4 ARVCF ASCC3 ASPH ATAD2 ATAD2B ATAD3A ATAD3B ATL3 ATM ATP13A1 ATP1A1 ATP2A2 ATP5F1A ATP5F1B ATP5F1C ATP5MF ATP5MG ATP5PB ATP5PO ATP6AP2 ATP6V0A1 ATP6V0A2 ATP6V0D1 ATP6V1A ATP6V1H ATP9A ATRX ATXN2 ATXN2L B3GALT6 BANF1 BAZ1B BAZ2A BAZ2B BCAP31 BCAR1 BET1 BGN BLVRA BMS1 BMX BOP1 BPNT1 BRD7 BRIX1 BUB3 BYSL BZW1 BZW2 C1QBP C1orf35 CAD CALCRL CALD1 CAMK2D CAMK2G CAND1 CANX CAPN1 CAPN2 CAPRIN1 CAPZA1 CAPZA2 CAPZB CAV1 CAV2 CAVIN1 CAVIN2 CBX3 CBX5 CCAR1 CCDC71 CCN1 CCN2 CCT3 CCT4 CCT5 CCT6A CCT7 CD9 CDC40 CDC42BPB CDIPT CDK17 CDK5RAP2 CDK9 CDS2 CDYL CDYL2 CEBPZ CENPB CENPE CEP68 CEPT1 CERS2 CFL1 CGNL1 CHAMP1 CHCHD3 CHD1 CHD1L CHD2 CKAP4 CLPP CLPTM1 CLPTM1L CLTC CLU CMAS CNDP2 CNN3 CNOT1 CNOT12 CNOT2 CNOT3 CNOT7 CNOT9 CNRIP1 COIL COL18A1 COL4A2 COMT COPA COPB1 COPB2 COPE COPG1 COPG2 COTL1 COX4I1 COX5A COX5B COX7A2 COX7A2L COXFA4 CPQ CPT1A CRNKL1 CSE1L CSNK2A2 CTNNA1 CTNND1 CTPS1 CTSB CTSL CTSZ CTTN CUL1 CUL4A CWC22 CYB5R1 CYB5R3 CYBC1 CYFIP1 CYFIP2 CYP20A1 CYRIA DAB2 DAD1 DAP3 DAPK3 DARS1 DBN1 DBNL DCTN1 DDOST DDX1 DDX10 DDX17 DDX18 DDX21 DDX24 DDX27 DDX31 DDX3X DDX3Y DDX42 DDX47 DDX5 DDX50 DDX52 DDX54 DDX6 DECR2 DEGS1 DERL1 DERL2 DGAT1 DHCR24 DHCR7 DHRS7B DHX15 DHX30 DHX37 DHX57 DHX9 DICER1 DIMT1 DKC1 DNAJA1 DNAJA2 DNAJB4 DNAJC11 DNAJC13 DNAJC16 DNM2 DNTTIP2 DOCK1 DOCK4 DOCK6 DOCK9 DPM1 DPY19L1 DPY30 DPYSL2 DSG1 DSP DYNC1H1 DYNC1LI1 DYSF EBNA1BP2 EBP ECHDC1 ECI2 EDC4 EDNRB EEA1 EEF1G EEF2 EFEMP1 EFTUD2 EHD1 EHD2 EHD4 EIF2AK2 EIF2B1 EIF2B4 EIF2B5 EIF3A EIF3B EIF3D EIF3E EIF3F EIF3L EIF4A3 EIF4E2 EIF4G1 EIF4G2 ELAVL1 ELOVL1 EMC1 EMD ENDOD1 ENO1 EPRS1 ERAP1 ERAP2 ERCC3 ERLIN1 ERLIN2 ESYT1 ESYT2 ETFA EWSR1 EXOC4 EXOC5 EXOC6 EXOC7 EXOG FAF2 FAM120A FARP1 FARSA FARSB FASN FAU FBL FDPS FERMT3 FGF2 FLG2 FLII FLNA FLNB FLNC FLOT1 FLOT2 FLT4 FMNL2 FMNL3 FN1 FNDC3B FRG1 FRMD6 FRYL FSCN1 FTSJ3 FUS FXR1 FXR2 FYTTD1 G3BP1 G3BP2 G6PD GADD45GIP1 GALE GALK1 GANAB GAPDH GAR1 GART GBE1 GBF1 GCN1 GFPT1 GGH GIGYF2 GIMAP1 GIMAP4 GIMAP5 GIMAP8 GJA1 GLYR1 GMFG GNAI2 GNAS GNG12 GNL1 GNL2 GNL3 GOLGA7 GOLT1B GOSR2 GPI GPX4 GPX8 GSTK1 GSTT1 GTF2I GTPBP4 H1-0 H1-1 H1-10 H1-2 H1-4 H1-5 H3-3A H3-7 H4C1 HACD3 HACL2 HADHA HADHB HBA1 HDAC1 HDAC2 HDLBP HEATR1 HEATR5A HGS HGSNAT HHIP HID1 HIGD1A HIP1R HK1 HLA-A HM13 HMGA1 HMOX2 HNRNPA0 HNRNPA2B1 HNRNPA3 HNRNPAB HNRNPD HNRNPDL HNRNPF HNRNPH1 HNRNPH2 HNRNPK HNRNPL HNRNPM HNRNPR HNRNPU HNRNPUL1 HNRNPUL2 HP1BP3 HRNR HSD17B11 HSD17B12 HSD17B2 HSDL1 HSDL2 HSP90AA1 HSP90AB1 HSP90B1 HSPA5 HSPA8 HSPB1 HSPD1 HSPG2 HSPH1 HTRA1 HUWE1 HYAL2 HYOU1 IARS1 IDH2 IDH3B IDH3G IFI16 IFITM2 IGF2BP2 IGHMBP2 ILF2 ILF3 ILK IMMT INF2 INTS1 IPO11 IPO4 IPO5 IPO7 IPO8 IQGAP1 ISG20L2 ITPR2 ITPR3 JCAD JUP KAT7 KCTD12 KDELR1 KDELR2 KHDRBS1 KHSRP KIAA1217 KIDINS220 KIF5B KLC1 KPNA1 KPNA3 KPNB1 KRI1 KRT1 KRT10 KRT14 KRT16 KRT17 KRT18 KRT2 KRT5 KRT6A KRT6C KRT7 KRT78 KRT9 KTN1 KYAT3 LAMA4 LAP3 LARP1 LARP7 LARS1 LAS1L LASP1 LBR LDHA LDHB LGALS1 LIG3 LIMA1 LLPH LMAN1 LMF2 LMNA LMNB2 LMO7 LPCAT3 LPGAT1 LPP LRFN1 LRRC40 LRRC8E LSM12 LTN1 LYAR MACF1 MACROH2A1 MAGED1 MAGED2 MAGT1 MAK16 MAN1B1 MAOA MAP1B MAP1S MAP2K2 MAP2K3 MAP4 MAP7D1 MAPRE1 MARCKS MATR3 MAVS MBD2 MBOAT7 MCCC1 MCU MDN1 MED19 MED23 MED24 MEPCE MFF MGST1 MGST3 MICOS13 MINK1 MLEC MMP14 MMRN1 MMRN2 MMS19 MOV10 MPDU1 MPV17 MROH1 MRPL13 MRPL15 MRPL18 MRPL19 MRPL2 MRPL20 MRPL21 MRPL22 MRPL23 MRPL24 MRPL27 MRPL28 MRPL3 MRPL30 MRPL32 MRPL35 MRPL37 MRPL38 MRPL39 MRPL4 MRPL41 MRPL42 MRPL43 MRPL44 MRPL45 MRPL47 MRPL49 MRPL50 MRPL51 MRPL57 MRPL58 MRPL9 MRPS10 MRPS14 MRPS15 MRPS16 MRPS17 MRPS18B MRPS2 MRPS21 MRPS22 MRPS23 MRPS24 MRPS25 MRPS27 MRPS30 MRPS31 MRPS34 MRPS35 MRPS5 MRPS7 MRPS9 MRTO4 MSN MT-ATP6 MT-CO2 MT-CO3 MT-ND1 MT-ND4 MT-ND5 MTA1 MTA2 MTCH2 MTDH MTG1 MTHFD1 MTMR10 MTOR MVP MYBBP1A MYH10 MYH9 MYL6 MYO1B MYO1C MYO1D MYO1E MYO5A MYO5C MYO6 MYO9B MYOF NAA10 NAMPT NAT10 NBAS NCKAP1 NCLN NDUFA10 NDUFA13 NDUFA8 NDUFA9 NDUFB10 NDUFB11 NDUFB3 NDUFB4 NDUFB5 NDUFB8 NDUFB9 NDUFC2 NDUFS5 NDUFS7 NECAP2 NES NFATC2 NFIB NHP2 NHSL2 NID1 NKRF NKTR NLRX1 NMNAT1 NNMT NNT NOC2L NOC3L NOC4L NOL9 NOLC1 NOM1 NONO NOP10 NOP2 NOP56 NOP58 NOP9 NPEPPS NPM1 NRM NSA2 NSF NSFL1C NSUN2 NSUN4 NT5E NTN4 NUCLEOLIN NUDT4 NUFIP2 NUMA1 NUP160 NUP188 NUP205 NUP85 NUP93 NVL NXN OCIAD2 OPA1 OSBPL3 OTOF OTUD4 OXA1L OXSR1 PABPC1 PAK2 PALD1 PALM2AKAP2 PAPSS2 PARP1 PARP2 PATL1 PAWR PBRM1 PC PCBP1 PCBP2 PCID2 PCNT PDCD11 PDCD6IP PDE2A PDIA6 PDLIM1 PDLIM7 PDS5A PDS5B PES1 PEX11B PEX16 PFKL PFKP PFN1 PGAM5 PGK1 PGM2L1 PGM3 PGM5 PHB1 PHB2 PHF2 PHIP PHKB PIEZO1 PIGK PIGS PIGT PIGU PIK3R4 PIP4K2A PIP4K2C PKM PKN1 PKP2 PLA2G4C PLCG2 PLEC PLPP1 PLSCR4 PML PNN PNO1 PNPLA6 POGZ PON2 PPFIBP1 PPIA PPIB PPM1F PPP1R13L PPP2R2A PPP2R5D PPT1 PRCP PRDX1 PRDX2 PRDX3 PRDX5 PRDX6 PRKAA1 PRKACA PRKACB PRKAG1 PRKAR2A PRKCH PRKDC PRORP PRP4K PRPF19 PRPF31 PRPF40A PRPF6 PRPF8 PRRC2A PRRC2B PRRC2C PRXL2A PSMC1 PSMC2 PSMC3 PSMC4 PSMC5 PSMC6 PSMD11 PSMD14 PSMD2 PSMD3 PSMD5 PSMD6 PSME2 PTBP1 PTCD3 PTDSS1 PTK2 PTPN1 PTPN23 PTPRE PTX3 PUM1 PUM3 PURB PWP1 PXDN PXN PYCR1 PYGB PYGL QKI RAB13 RAB14 RAB18 RAB1A RAB21 RAB29 RAB32 RAB3B RAB5A RAB5B RAB5C RABGAP1 RAC1 RACK1 RAD23B RAI14 RALY RAN RANBP2 RARS1 RARS2 RASAL3 RASIP1 RBBP6 RBM14 RBM15 RBM25 RBM28 RBM34 RBM39 RBMS2 RCC1 RDH11 RECQL RELA RELN RER1 RETREG3 RETSAT RFC1 RFT1 RHEB RHOG RIC8A RMP64 RNF213 RNPS1 RO60 RP9 RPF2 RPL10 RPL10A RPL11 RPL12 RPL13 RPL13A RPL14 RPL15 RPL17 RPL18 RPL18A RPL19 RPL21 RPL22 RPL23 RPL23A RPL24 RPL27 RPL27A RPL28 RPL29 RPL3 RPL30 RPL31 RPL32 RPL34 RPL35 RPL35A RPL36 RPL36A RPL38 RPL4 RPL5 RPL6 RPL7 RPL7A RPL7L1 RPL8 RPL9 RPLP2 RPN1 RPN2 RPS11 RPS12 RPS13 RPS14 RPS15A RPS16 RPS17 RPS18 RPS2 RPS20 RPS23 RPS24 RPS25 RPS27L RPS3 RPS3A RPS4X RPS4Y1 RPS5 RPS6 RPS7 RPS8 RPS9 RPSA RRBP1 RRP1 RRP12 RRP1B RRP8 RRP9 RRS1 RSF1 RSL1D1 RTCB RTN4 RTRAF RUVBL2 S100A13 S100A6 SAMHD1 SAMM50 SAP18 SAR1A SART3 SCD5 SCRIB SCYL1 SCYL2 SDAD1 SDCBP SEC11A SEC16A SEC22B SEC23A SEC23IP SEC24B SEC24C SEC31A SEC61B SEC63 SENP3 SERBP1 SERPINB9 SERPINE1 SERPINH1 SF1 SF3B1 SF3B3 SF3B6 SFPQ SFXN1 SFXN3 SLC16A1 SLC16A3 SLC25A1 SLC25A11 SLC25A12 SLC25A13 SLC25A17 SLC25A24 SLC25A3 SLC25A4 SLC25A5 SLC25A6 SLC27A1 SLC27A4 SLC30A7 SLC33A1 SLC35B2 SLC35E1 SMARCA1 SMARCA2 SMARCA4 SMARCA5 SMARCB1 SMARCC2 SMARCE1 SMPD4 SNRNP200 SNRNP70 SNRPA1 SNRPD1 SNRPD2 SNRPD3 SNRPE SNRPF SNTB2 SNU13 SNX2 SON SORBS2 SP100 SPATS2L SPNS1 SPTAN1 SPTBN1 SPTLC1 SPTLC2 SQOR SREK1IP1 SRP14 SRP68 SRP72 SRPRA SRPRB SRPX SRRM2 SRSF10 SSR1 SSR4 STAM STARD3NL STAT1 STAT3 STAU1 STAU2 STING1 STOM STOML2 STT3A STT3B SUCLG1 SUN1 SUN2 SUPT16H SUPT5H SURF4 SYNCRIP SYNE2 SYNE3 SYNM SYNPO TAF2 TAGLN2 TANC1 TAOK2 TAP1 TAP2 TARBP2 TARDBP TBC1D5 TBCD TBK1 TBL2 TCF25 TCIRG1 TCOF1 TCP1 TECR TELO2 TEX10 TFG TFRC TGM2 THADA THBS1 THRAP3 TIMM50 TIMP3 TINAGL1 TJP1 TJP2 TKT TLCD3A TLN1 TM6SF1 TM9SF1 TM9SF3 TMED10 TMED9 TMEM11 TMEM115 TMEM120A TMEM128 TMEM14C TMEM165 TMEM168 TMEM214 TMEM245 TMEM256 TMEM33 TMEM43 TMEM97 TMPO TMPPE TMT1A TMTC3 TMUB1 TNPO1 TNPO3 TNRC18 TNRC6B TNS1 TNS3 TOM1 TOMM40 TOP1 TOP2A TOP2B TOR1AIP1 TOR4A TP53BP1 TPP1 TPR TRADD TRAM1 TRAM2 TRIM26 TRIM56 TRIOBP TRIP12 TRMT10C TRPM4 TRPV2 TSFM TSLIG3A TTC27 TTF1 TTN TUBA4A TUBB TUBB3 TUBB4B TUBB6 TUBGCP2 TUBGCP3 TUBGCP4 TUFM TUT7 TWF2 TXNDC5 U2AF2 UACA UBAP2 UBAP2L UBE2L3 UBE3B UBE3C UBR4 UBTF UFL1 UGDH UNC45A UPF1 UQCRC2 URB1 USP9X UTP18 UTP20 UTP3 UTRN VAC14 VAPA VAPB VARS1 VASP VDAC1 VDAC2 VDAC3 VIM VKORC1L1 VMP1 VPS13C VPS35 VPS35L VPS52 VRK2 VWF WARS1 WASHC4 WASHC5 WDR1 WDR3 WDR37 WDR74 WFS1 WNK1 WWTR1 XAB2 XPO1 XPO7 XPOT XRCC5 XRN1 XRN2 YARS1 YBX1 YBX3 YIF1A YIF1B YLPM1 YTHDC1 YTHDC2 YTHDF2 YTHDF3 YWHAQ YWHAZ ZC3H18 ZC3HAV1 ZCCHC17 ZDHHC13 ZFR ZNF207 ZNF280C ZNF326 ZNF512 ZNF622 ZNF768 ZNF800 ZYX
Column: 41467_2024_51918_MOESM5_ESM.xlsx-Proteins-Unnamed_2

Paper: PMC11374903 (part 1 of 2)
